Paper: PMC6225908
Gene lists read by software from the paper's tables and supplementary files (Rummagene). Names were converted to human gene symbols, whatever the organism studied; row order is not kept.

Column: cmar-10-5313.nxml--Gene_expression
Caption: high ERCC8 expression significantly reduced the risk of recurrence (adjusted P=0.021; HR=0.643; 95% CI=0.442–0.937, **Table 2**)  Survival analysis of ERCC genes in HBV-related HCC prognosisRFSERCC1LowHighERCC2ERCC3ERCC4ERCC5ERCC6ERCC8OS
Genes (9): ERCC1 ERCC2 ERCC3 ERCC4 ERCC5 ERCC6 ERCC8 GATM MID1
